Paper: PMC10363146 (part 13 of 27)
Source: Rummagene, which extracts columns of genes from supplementary tables. Genes are given as human symbols even where the study used another organism, and not in the table's order.

Column: 41598_2023_38681_MOESM1_ESM.pdf-406-RBM12
Caption: statistically significant increase of Myc in normal compared to tumour tissue (Supplementary file, Fig. **S1**)  Supplementary Information
Genes (26): B3GALNT2 BPY2 C20orf144 CASP12 CUL3 DRAXIN ERCC3 FBH1 GUCA1C HOXD3 KAZALD1 KCNN2 MMUT ORC4 POLR1B RNF149 RPS23 SFXN4 SLC35E3 SUPT3H TAF4B TAF9 TNFSF14 TRABD2A TYSND1 ZNF507

Column: 41598_2023_38681_MOESM1_ESM.pdf-406-MBTPS2
Caption: statistically significant increase of Myc in normal compared to tumour tissue (Supplementary file, Fig. **S1**)  Supplementary Information
Genes (26): ARL17B CCNI CYP2C18 CYYR1 DDX50 HPS5 LGR4 LRP6 OR51B5 PATE4 PDCD11 PYGO1 QSOX2 RPAP3 RPP38 SLC22A15 SOX3 TAFA5 TAS1R3 TBCE TIPRL TTLL6 UEVLD USP49 XPO5 ZNF618

Column: 41598_2023_38681_MOESM1_ESM.pdf-406-COIL
Caption: statistically significant increase of Myc in normal compared to tumour tissue (Supplementary file, Fig. **S1**)  Supplementary Information
Genes (23): ABCC10 ABHD15 BRME1 CASP5 EDDM3B EDRF1 ESCO2 FARSA GAGE2C KIF18A NDUFS1 NFYA NIFK PDGFRL PHYH POLR1C PREX2 RPL7 SGPP1 STRADB TBX22 TXNDC16 ZNF318

Column: 41598_2023_38681_MOESM1_ESM.pdf-406-METT5D1
Caption: statistically significant increase of Myc in normal compared to tumour tissue (Supplementary file, Fig. **S1**)  Supplementary Information
Genes (22): ABCB10 ADIPOR1 ADRA1B C10orf88 DNAJA3 EEF1B2 ENPP5 FNIP2 HNRNPA3 INTS13 ITIH5 MUC6 NECTIN3 NEK7 NFE2L2 PNN PWP1 SEC61A2 SLC16A14 SLC25A16 SLC6A15 TTL

Column: 41598_2023_38681_MOESM1_ESM.pdf-406-SUCLG1
Caption: statistically significant increase of Myc in normal compared to tumour tissue (Supplementary file, Fig. **S1**)  Supplementary Information
Genes (26): ANO4 BMPR1A BRS3 CEBPG CPEB2 CWF19L1 DDX18 EEF2 EPB41L4B ERO1B FOXP4 KLHDC3 MAU2 MTX2 NLRP1 NOL11 NTRK2 RBMX SLC35B2 SRD5A1 SSRP1 TMEM147 TRMT1L VLDLR WDFY1 ZBTB32

Column: 41598_2023_38681_MOESM1_ESM.pdf-406-GABPB1
Caption: statistically significant increase of Myc in normal compared to tumour tissue (Supplementary file, Fig. **S1**)  Supplementary Information
Genes (23): ACVR1C AKT3 C1QL4 CAMP CLIC5 ENPP4 FATE1 GLYATL2 GPATCH2 KDM5D METTL2A NOL10 PTPRS ROCK2 SLFN12 SRGAP1 TOMM20 UBR2 VEPH1 WNT8B YIPF3 ZNF343 ZNF627

Column: 41598_2023_38681_MOESM1_ESM.pdf-406-SSX6
Caption: statistically significant increase of Myc in normal compared to tumour tissue (Supplementary file, Fig. **S1**)  Supplementary Information
Genes (13): ASPM BTNL9 DGKD KCNJ11 KLHL29 MRAP2 PGLYRP2 PIKFYVE POLH RAB4A RTN4RL2 SLC17A2 ZNF98

Column: 41598_2023_38681_MOESM1_ESM.pdf-407-ASNSD1
Caption: statistically significant increase of Myc in normal compared to tumour tissue (Supplementary file, Fig. **S1**)  Supplementary Information
Genes (25): ACBD6 ANKAR AP3M2 CAMSAP2 CCNJ COL27A1 DCLRE1A EIF4B FAM117B FAM86B2 FGF8 FLRT1 GPR162 GRPEL2 ICA1L KRTAP4-12 KRTAP6-3 MELK PLPPR1 POTED SCN8A SIM2 TMSB4Y UBLCP1 WDSUB1

Column: 41598_2023_38681_MOESM1_ESM.pdf-407-TRMT5
Caption: statistically significant increase of Myc in normal compared to tumour tissue (Supplementary file, Fig. **S1**)  Supplementary Information
Genes (25): AMOTL2 APOBEC2 CES4A COL4A3 CYP26A1 EDDM3A FARSB FRRS1L GPHN KCNS3 LSM14A NUP35 PCDHGB3 PCSK2 PIK3C2A PRKRA RAB3GAP2 RNASE12 RXYLT1 SIMC1 SLC7A13 TBCC UTF1 WT1 ZNG1B

Column: 41598_2023_38681_MOESM1_ESM.pdf-407-C6orf153
Caption: statistically significant increase of Myc in normal compared to tumour tissue (Supplementary file, Fig. **S1**)  Supplementary Information
Genes (24): B3GAT1 BRIP1 CILK1 DNAJC24 FAM204A IRX1 KATNA1 KCNQ5 KLK3 LCE2D LRRC73 NUP133 OLA1 OR5V1 RGS5 RNF8 SMC6 SPAG16 TBC1D15 TCFL5 TMEM59L UBE3A WIF1 ZDBF2

Column: 41598_2023_38681_MOESM1_ESM.pdf-407-CHRM3
Caption: statistically significant increase of Myc in normal compared to tumour tissue (Supplementary file, Fig. **S1**)  Supplementary Information
Genes (20): APEX1 BICRAL CHML CHRNA4 CNOT7 DCAF17 ELSPBP1 HYCC1 MEA1 PPP2R5C RPS3A RRP15 SNX16 ST6GALNAC3 STARD7 TRMT61B TSG101 UTP20 WFDC6 ZC3H11D

Column: 41598_2023_38681_MOESM1_ESM.pdf-407-TLK2
Caption: statistically significant increase of Myc in normal compared to tumour tissue (Supplementary file, Fig. **S1**)  Supplementary Information
Genes (25): ARL14EP BMS1 CCNB1IP1 CPSF6 CWC22 DUSP12 FMNL2 GAGE2B KRTAP5-2 MRPS18A NAMPT NLGN4Y OGT OR5B12 OR6C65 PEX6 PRKAG1 RYR2 SLC39A10 SPIN3 TDRD6 TMEM151B TRAM1L1 ZFY ZNF317

Column: 41598_2023_38681_MOESM1_ESM.pdf-407-SEPHS1
Caption: statistically significant increase of Myc in normal compared to tumour tissue (Supplementary file, Fig. **S1**)  Supplementary Information
Genes (23): ANKRD16 ANKRD36B BCCIP CDK7 DIMT1 IFITM5 IL12A IRX2 KCNK13 KLK2 MCPH1 METAP1D MLLT10 MRPL30 ODR4 PPP2R5A PPP4R4 SLC25A25 SMPX TBC1D22B TNFRSF21 TRERF1 ZFAND3

Column: 41598_2023_38681_MOESM1_ESM.pdf-407-LPA
Caption: statistically significant increase of Myc in normal compared to tumour tissue (Supplementary file, Fig. **S1**)  Supplementary Information
Genes (23): C20orf204 CMTR1 DNAJC25-GNG10 FAM216A GABRA5 GCA GGNBP2 HCRTR2 ICAM5 ITM2A KHSRP RBM17 RBM41 RNF41 RRAGB SDCCAG8 SLF2 ST3GAL5 SUPV3L1 TADA1 TSEN15 TSNAX YOD1

Column: 41598_2023_38681_MOESM1_ESM.pdf-407-PNPT1
Caption: statistically significant increase of Myc in normal compared to tumour tissue (Supplementary file, Fig. **S1**)  Supplementary Information
Genes (23): ABCB7 AGBL1 APIP ATP5F1C BRMS1L C5 CAPSL CCDC138 CIAO1 COL9A3 DLX1 MANEAL OARD1 OR2L3 PLA2R1 PPP1R3B PPP1R3C PUS7 RGS11 SYT4 TMPRSS9 ZEB1 ZSWIM2

Column: 41598_2023_38681_MOESM1_ESM.pdf-407-UTP14A
Caption: statistically significant increase of Myc in normal compared to tumour tissue (Supplementary file, Fig. **S1**)  Supplementary Information
Genes (24): AJUBA ALG13 ANKRD13B C2orf69 CYP1A1 CYP7A1 DIPK1B EEF1A1 EIF1AY FASTKD1 GTF2H2C MOSMO PRKAR2B PTCHD4 RABGGTB RETREG2 RGPD8 SLC43A1 SMARCAL1 TAF8 TFEB UBA2 UGT1A7 UNCX

Column: 41598_2023_38681_MOESM1_ESM.pdf-407-CUL7
Caption: statistically significant increase of Myc in normal compared to tumour tissue (Supplementary file, Fig. **S1**)  Supplementary Information
Genes (24): BEND7 CBS DAP3 DDX1 FRMPD4 IL20RB ITPKA MAK16 MRPS10 NAP1L1 NUDT5 NVL PIGC PIP5K1A RCAN2 SLC25A12 SRF SSB TYW5 UNC13C WDR35 XRCC5 ZC3H12C ZNF716

Column: 41598_2023_38681_MOESM1_ESM.pdf-408-GRAMD1A
Caption: statistically significant increase of Myc in normal compared to tumour tissue (Supplementary file, Fig. **S1**)  Supplementary Information
Genes (22): ARID3A CHURC1 CLIC5 CUL9 CXCL3 EEF1AKMT2 FAM86B1 IRAK1BP1 LIN9 MAGEB18 MRPS9 OR51B5 OR5H2 PAIP1 PIGW PRAG1 RTL9 SRFBP1 STARD4 TAF9 TAS2R31 ZNF679

Column: 41598_2023_38681_MOESM1_ESM.pdf-408-WDR33
Caption: statistically significant increase of Myc in normal compared to tumour tissue (Supplementary file, Fig. **S1**)  Supplementary Information
Genes (24): APOC3 BEAN1 EYA4 FERRY3 FLVCR1 GPATCH1 ITIH2 KCNJ8 KRTAP20-2 LRAT NAT10 NEK7 OR7G3 PLD6 POGK QSER1 RCOR3 SCML2 SLC17A2 SLC25A53 TIMM10B TRIM3 TSR1 VSX1

Column: 41598_2023_38681_MOESM1_ESM.pdf-408-FNTA
Caption: statistically significant increase of Myc in normal compared to tumour tissue (Supplementary file, Fig. **S1**)  Supplementary Information
Genes (23): ABCB10 CAPZA2 CKM CUL3 DAGLA ELP1 FBXO9 FOLR3 FOXD1 HSPB3 MAP3K7 MDGA1 OR8K5 PGAP1 POLR3C R3HDML SNAP47 TAS2R3 TBCE TMPRSS15 TRAPPC13 TRIP13 ZBTB32

Column: 41598_2023_38681_MOESM1_ESM.pdf-408-LRCH2
Caption: statistically significant increase of Myc in normal compared to tumour tissue (Supplementary file, Fig. **S1**)  Supplementary Information
Genes (26): APPBP2 C20orf144 CEP78 DCAF10 DDX42 DTD2 EDDM3B FANCM GPR63 IL6 KRT85 LRFN2 MYBBP1A OR4A16 OR5AN1 PANK1 PPM1D PRM1 PWP1 RAI14 REPS1 SELENOV TCEAL1 TEX19 TRAF5 ZNF333

Column: 41598_2023_38681_MOESM1_ESM.pdf-408-TMEM161B
Caption: statistically significant increase of Myc in normal compared to tumour tissue (Supplementary file, Fig. **S1**)  Supplementary Information
Genes (21): C1QL4 C20orf141 CC2D2B COCH DCTN6 DDIAS DNAJC27 ERO1B FAM184A GAPDHS GUCA1B HPRT1 KL LRRC39 LYSMD1 NOL11 RNASE9 TENM2 TXNDC9 XRCC2 ZNF143

Column: 41598_2023_38681_MOESM1_ESM.pdf-408-TAF9B
Caption: statistically significant increase of Myc in normal compared to tumour tissue (Supplementary file, Fig. **S1**)  Supplementary Information
Genes (24): AHCTF1 B3GALNT2 CDX4 DNAH14 ESF1 FOXA2 GABRR2 GLYATL2 HNRNPA3 INTS6L MC5R MICU3 MOCS1 MYLK PALB2 PARP2 PGLYRP2 PIKFYVE PSG11 PTK7 SPZ1 TMEM237 TUBA3E WDR11

Column: 41598_2023_38681_MOESM1_ESM.pdf-408-IMP4
Caption: statistically significant increase of Myc in normal compared to tumour tissue (Supplementary file, Fig. **S1**)  Supplementary Information
Genes (26): ADAMTS15 ADAMTS8 ANKIB1 C10orf67 C1QTNF8 CCN1 CYP2C18 GADD45B KCTD18 KLRC3 KRTAP10-1 MBTPS2 MCM3 NLRP4 NPM1 PEX5 RABGAP1 RNF150 SIGMAR1 SLC25A30 SP9 SPINK6 TRMT1L UNC5CL VGLL2 ZCCHC7

Column: 41598_2023_38681_MOESM1_ESM.pdf-408-PIM1
Caption: statistically significant increase of Myc in normal compared to tumour tissue (Supplementary file, Fig. **S1**)  Supplementary Information
Genes (20): ACVR1C BPI CCDC167 CIPC COIL DNAAF5 EIF2A GRIN2A IL38 LEUTX LRR1 MAGEC2 MYO19 OR51E2 SENP1 SF3B1 SLC16A14 ZNF181 ZNF479 ZNF792

Column: 41598_2023_38681_MOESM1_ESM.pdf-408-TMEM217
Caption: statistically significant increase of Myc in normal compared to tumour tissue (Supplementary file, Fig. **S1**)  Supplementary Information
Genes (26): CAMLG CCDC121 DGKD DNA2 GALR1 ISM2 KDM5D MC3R METTL15 MRPS35 NONO NPM3 OR4C11 PFKM PRTG RPS23 SCN1B SCRN3 SLC16A9 SUPT3H TIMM9 TRAK2 UMPS USP16 WBP2NL WNT3

Column: 41598_2023_38681_MOESM1_ESM.pdf-408-STAT1
Caption: statistically significant increase of Myc in normal compared to tumour tissue (Supplementary file, Fig. **S1**)  Supplementary Information
Genes (21): ADAM21 BTNL9 CXorf51A GON7 GPATCH4 GPR20 IZUMO1 MFF NFYB OR52M1 POGLUT2 PRMT5 RBMX RGPD6 RPL26 SAYSD1 SEMA6D SFXN4 SUCLG1 ZNF280C ZNF57

Column: 41598_2023_38681_MOESM1_ESM.pdf-409-Unnamed_0
Caption: statistically significant increase of Myc in normal compared to tumour tissue (Supplementary file, Fig. **S1**)  Supplementary Information
Genes (23): ASIC1 CACNA1H CKAP5 CPNE6 DOCK1 EXT1 FARSA FGFR2 GDI2 HAUS6 IWS1 LRPPRC MAP4K3 MCMBP NPY PRPF40A SGTB SLC35G1 SLC6A15 THAP1 TRIML2 VPS26A VTI1A

Column: 41598_2023_38681_MOESM1_ESM.pdf-409-ZNF98
Caption: statistically significant increase of Myc in normal compared to tumour tissue (Supplementary file, Fig. **S1**)  Supplementary Information
Genes (22): ADRA1B CDIN1 COL21A1 DNAJC10 EBF3 FATE1 GAS2L3 GCLC GDF6 GLO1 HCN2 IBTK INTS7 LRRC1 LTAP1 PLEKHA2 RPL7L1 SLC29A1 TMEM147 TTC17 UCHL5 ZC3H8

Column: 41598_2023_38681_MOESM1_ESM.pdf-409-UBE2G1
Caption: statistically significant increase of Myc in normal compared to tumour tissue (Supplementary file, Fig. **S1**)  Supplementary Information
Genes (23): ARL5A BMPR1A CASP12 CD2AP CHUK CMKLR2 CPS1 DARS2 DCAF16 GDF15 HSPA14 IL36B OTUD1 PLCB4 PPRC1 PRMT3 PYCR1 SHTN1 SLC35F5 UBE2A UPF2 XPOT ZNF343

Column: 41598_2023_38681_MOESM1_ESM.pdf-409-KCNIP4
Caption: statistically significant increase of Myc in normal compared to tumour tissue (Supplementary file, Fig. **S1**)  Supplementary Information
Genes (22): AFF3 ASAP1 CALCOCO2 CEBPZ COL4A4 COPB1 EIF2S3 EIF5A2 GTF2H1 GTF3C3 KCTD15 MINPP1 NOLC1 NUAK2 PLS3 RAN STAC SUV39H2 TAFA5 TGFBR1 TM2D2 USP47

Column: 41598_2023_38681_MOESM1_ESM.pdf-409-PATE4
Caption: statistically significant increase of Myc in normal compared to tumour tissue (Supplementary file, Fig. **S1**)  Supplementary Information
Genes (23): ABI2 ABRAXAS2 ACTR3 AZIN1 GPN1 HDLBP MTERF4 NCKAP1 NMT2 PABPC3 PNO1 PRIM1 RHBG SLC25A32 SLC6A17 SMARCE1 SMNDC1 SNAPC1 TFAM TTC21B TUBGCP5 UBE2D1 WDR12

Column: 41598_2023_38681_MOESM1_ESM.pdf-409-TBX22
Caption: statistically significant increase of Myc in normal compared to tumour tissue (Supplementary file, Fig. **S1**)  Supplementary Information
Genes (25): AGFG1 CDC27 EIF3A ELOVL5 ERGIC2 GDPD1 GOLGA7 HACD3 HPS3 INSIG2 IPO7 MAP4K4 MMADHC NTRK2 NUDCD1 PRDX3 PRPS1 SPIRE1 TARS1 TCEA1 TMEM182 TNFSF14 TRAM1 TYSND1 ZC3H15

Column: 41598_2023_38681_MOESM1_ESM.pdf-409-CPEB2
Caption: statistically significant increase of Myc in normal compared to tumour tissue (Supplementary file, Fig. **S1**)  Supplementary Information
Genes (25): AMMECR1L ANKRD40 CALCRL DENND10 E2F5 EHBP1 FASTKD2 FETUB GAGE2C GART GLRX3 HNRNPF KPNB1 MACIR MKX MOAP1 MTHFD2 NIFK PAICS PUM3 RNF141 RUFY2 TRUB1 USP6NL VEGFA

Column: 41598_2023_38681_MOESM1_ESM.pdf-409-ZNF627
Caption: statistically significant increase of Myc in normal compared to tumour tissue (Supplementary file, Fig. **S1**)  Supplementary Information
Genes (25): ACVR1 ATIC CAPRIN1 CDC5L CSGALNACT1 DRC5 FZD5 GCC2 GMPS HEATR1 IARS2 LONRF2 MARS2 MAU2 MCM10 METTL2A MRPL3 NIPA2 NOC3L NUP98 R3HDM1 RPE SEC11A TAF3 UTP18

Column: 41598_2023_38681_MOESM1_ESM.pdf-409-MAGED4B
Caption: statistically significant increase of Myc in normal compared to tumour tissue (Supplementary file, Fig. **S1**)  Supplementary Information
Genes (25): ABCE1 AP3M1 ARG2 ATAD1 DCAF12L2 DHX36 DIRAS1 EPRS1 FRMD4A HKDC1 HSP90AB1 ITIH5 KCNH3 METAP2 NUCLEOLIN PPAT PPP2R2A RCL1 RSRC1 SENP2 TEX10 TIMM17A TMEM14A TYRP1 ZRANB3

Column: 41598_2023_38681_MOESM1_ESM.pdf-409-SLC35E3
Caption: statistically significant increase of Myc in normal compared to tumour tissue (Supplementary file, Fig. **S1**)  Supplementary Information
Genes (23): ANAPC1 CDH17 DYNC1I2 FAM163B FAM168B GABRB3 GAD1 HAT1 LANCL1 NOP58 NPC1 PATL1 PDE3B PNMA1 RAB3GAP1 SP3 STRADB TBC1D31 TMEM185B TMEM63B TRAM2 WDR43 ZFAND1

Column: 41598_2023_38681_MOESM1_ESM.pdf-410-C2orf49
Caption: statistically significant increase of Myc in normal compared to tumour tissue (Supplementary file, Fig. **S1**)  Supplementary Information
Genes (25): ADCY3 API5 BRD4 CDC73 CLIP4 COLGALT2 GORASP2 HLCS JADE3 MID2 NR5A2 OAT OPA1 POLR3D RAB27A RGS9BP RPAP3 SLC23A2 SOX8 SPOPL SRP72 TGS1 TWIST2 UBXN4 USP13

Column: 41598_2023_38681_MOESM1_ESM.pdf-410-RSL1D1
Caption: statistically significant increase of Myc in normal compared to tumour tissue (Supplementary file, Fig. **S1**)  Supplementary Information
Genes (26): ALS2 ANKRD27 ATP6V1C1 BRSK2 BYSL C1orf105 CARS1 DENND5A EIF2S1 FAM78B FKTN KIF18A LIN7A LRRC4C OPTN P2RX6 RNF115 SLC4A1AP STAM TAF1A THOC2 TMEM74 TOM1L1 TOR1A UBE2V2 VDAC2

Column: 41598_2023_38681_MOESM1_ESM.pdf-410-SMC3
Caption: statistically significant increase of Myc in normal compared to tumour tissue (Supplementary file, Fig. **S1**)  Supplementary Information
Genes (25): BLOC1S2 CASP7 DNMT1 EIF4G2 FAM219A GIGYF2 GLS IGFL4 LMAN2L MAP3K20 MCM6 MNAT1 PARPBP PCDHAC2 PFKFB3 PHGDH PLEKHA3 PLEKHM3 PSG1 SDCBP SMN1 SRD5A1 TERF1 UAP1 UXS1

Column: 41598_2023_38681_MOESM1_ESM.pdf-410-TFB2M
Caption: statistically significant increase of Myc in normal compared to tumour tissue (Supplementary file, Fig. **S1**)  Supplementary Information
Genes (26): ACCSL ADORA2B CKAP2L EEF1AKMT3 EIF2AK4 HNRNPLL HOXD8 IVNS1ABP LDB2 MRPL42 NBPF14 OR2W3 OR5B2 PEX19 RANBP2 RGPD4 SNRNP27 SRGAP1 SUMO1 TMEM95 TRIM37 TUBGCP4 USP32 UTP25 WWP1 ZRANB1

Column: 41598_2023_38681_MOESM1_ESM.pdf-410-IL7
Caption: statistically significant increase of Myc in normal compared to tumour tissue (Supplementary file, Fig. **S1**)  Supplementary Information
Genes (23): ACP1 BDNF BUB1 CCT2 DDX21 DIAPH3 FAM171A2 FXR1 GNPNAT1 HOXD11 INPP4A KCNJ11 MOB4 PABPC1 PLK2 RRM1 SHOX2 TASOR2 TMEM131 TTC27 URI1 XK ZFP36L1

Column: 41598_2023_38681_MOESM1_ESM.pdf-410-EPC2
Caption: statistically significant increase of Myc in normal compared to tumour tissue (Supplementary file, Fig. **S1**)  Supplementary Information
Genes (25): AAMP ABTB2 ALDH18A1 ARID3C CSGALNACT2 GPR161 IFIT3 KLRC1 KRT38 MATN2 MORC4 NIPA1 NMD3 OTUD6B PAPPA2 PCM1 RAD50 RB1CC1 RBM12 RFLNB RNF2 SLC39A14 STEEP1 STIM1 TCP11L1

Column: 41598_2023_38681_MOESM1_ESM.pdf-410-MORF4L2
Caption: statistically significant increase of Myc in normal compared to tumour tissue (Supplementary file, Fig. **S1**)  Supplementary Information
Genes (25): CHM CSTF2T DCUN1D5 DDX52 EIF3C ERCC6 GABPB1 GOLT1A GPX8 HACD4 IPO9 JPH1 LDB1 PPIG RAD18 RGPD3 RPAP1 RPS4Y2 RPS6KC1 SAP130 SEC23IP SHOC2 SSMEM1 TSN USP28

Column: 41598_2023_38681_MOESM1_ESM.pdf-410-PDHX
Caption: statistically significant increase of Myc in normal compared to tumour tissue (Supplementary file, Fig. **S1**)  Supplementary Information
Genes (20): C1D CBX4 CCDC33 CHAC2 CNOT11 DCAF6 EIF2S2 ETF1 GNG10 GSX2 GTPBP4 MSH6 PRR5L PYGO1 RBM7 RNF139 SEMA6B TLK1 TMEM38A TOPBP1

Column: 41598_2023_38681_MOESM1_ESM.pdf-410-ZDHHC13
Caption: statistically significant increase of Myc in normal compared to tumour tissue (Supplementary file, Fig. **S1**)  Supplementary Information
Genes (23): AASDHPPT ARMC1 ATF2 BUB3 CCT4 CNNM4 COLGALT1 DIAPH2 ESM1 GINM1 HOXA11 KCNK12 MIA3 MPP3 MYO1E NAA35 NTAQ1 PGC SLC4A5 SNTB1 TOR1AIP1 TRIM58 UBAP2L

Column: 41598_2023_38681_MOESM1_ESM.pdf-410-EIF3J
Caption: statistically significant increase of Myc in normal compared to tumour tissue (Supplementary file, Fig. **S1**)  Supplementary Information
Genes (25): BZW1 CNOT9 DNM1L ECD EXOC6 HSPA12A IARS1 JAM3 KRT35 LIN52 MCMDC2 PGAM5 PGBD3 PIP4P2 PMAIP1 PPIF PROX1 RNF149 SLC33A1 SNX6 STK26 TGFBRAP1 TXLNG VPS54 YY1

Column: 41598_2023_38681_MOESM1_ESM.pdf-411-Unnamed_0
Caption: statistically significant increase of Myc in normal compared to tumour tissue (Supplementary file, Fig. **S1**)  Supplementary Information
Genes (20): CAB39 CAMK2N1 EDEM1 ERO1A FAM110C FIBCD1 HSPA5 MEGF9 MOCOS MRPL19 PDE1A PRRG4 RAD23B REEP3 SLC35F2 SLC67A2 SYTL5 TRIM44 UBFD1 YME1L1

Column: 41598_2023_38681_MOESM1_ESM.pdf-411-FGFR1OP2
Caption: statistically significant increase of Myc in normal compared to tumour tissue (Supplementary file, Fig. **S1**)  Supplementary Information
Genes (24): ARF4 EEF2K EPB41L4B ESCO2 HOXD3 HSPA4L INSM2 KLHL29 L1CAM LCOR MAPK8 MYO5A NDRG1 PAFAH1B2 PCYOX1 PTK2 RALB SGPP2 UBQLN1 USP12 WWTR1 ZBTB38 ZDHHC18 ZNF618

Column: 41598_2023_38681_MOESM1_ESM.pdf-411-LGR4
Caption: statistically significant increase of Myc in normal compared to tumour tissue (Supplementary file, Fig. **S1**)  Supplementary Information
Genes (26): ATP13A3 BICD1 CAT DDX3X DNMBP GMCL1 GTF2H3 HERC3 IQGAP1 LEPROT NMT1 OR2AE1 PANX1 PCDH1 PTGES3 RAP1GDS1 ROCK2 RTN4RL2 SLC31A1 SOWAHC SRPK1 TMED5 UBC UEVLD ZFYVE9 ZSCAN20

Column: 41598_2023_38681_MOESM1_ESM.pdf-411-PDGFRL
Caption: statistically significant increase of Myc in normal compared to tumour tissue (Supplementary file, Fig. **S1**)  Supplementary Information
Genes (21): AGO2 CPD CYYR1 DDI2 EDA2R FEZ2 GATA3 KHDRBS3 LAPTM4B PCSK5 PLIN3 PTP4A2 RAB2A RNF19B SLC20A1 SPC24 TSPAN5 TUBA4A UBE2H YWHAQ ZDHHC9

Column: 41598_2023_38681_MOESM1_ESM.pdf-411-MUC6
Caption: statistically significant increase of Myc in normal compared to tumour tissue (Supplementary file, Fig. **S1**)  Supplementary Information
Genes (26): ANXA5 ARFGEF1 CTH FAS GUCA1C HNRNPR HPS5 KAZALD1 KPNA6 LITAF MAP2K1 MOB1A MRAP2 NEU3 PROSER3 PSMD11 RASEF RBBP7 RRM2B SEL1L3 SLC7A11 SPPL2A TGM4 WDFY1 WLS ZNF526

Column: 41598_2023_38681_MOESM1_ESM.pdf-411-STRBP
Caption: statistically significant increase of Myc in normal compared to tumour tissue (Supplementary file, Fig. **S1**)  Supplementary Information
Genes (23): ASCC1 BLTP3A CCNI CHRNA3 DDIT3 EIF4A3 GSPT1 HSP90AA1 ITPR3 PALM2AKAP2 PDXDC1 PREX2 SLC16A4 SLFN12 SLITRK2 SPAG1 SPTY2D1 STIP1 TDRD7 TGFB1 TRPS1 UGCG UGT1A6

Column: 41598_2023_38681_MOESM1_ESM.pdf-411-LDLRAD3
Caption: statistically significant increase of Myc in normal compared to tumour tissue (Supplementary file, Fig. **S1**)  Supplementary Information
Genes (24): ADIPOR1 AGO3 AMFR ATF6 CACUL1 CCNDBP1 DOCK7 ECPAS EIF4G3 GXYLT1 KCNMA1 KRT80 KTN1 MGLL ORAI1 OSBP PHEX PLAC1 PSMB2 RNASEH1 SMG8 STRAP TEX2 UNC5A

Column: 41598_2023_38681_MOESM1_ESM.pdf-411-ABHD15
Caption: statistically significant increase of Myc in normal compared to tumour tissue (Supplementary file, Fig. **S1**)  Supplementary Information
Genes (24): ALOXE3 ARHGAP35 ASPM BRME1 CAPN2 CDV3 DYNLL2 ERLIN1 GCLM HACD2 KLHL8 MAFG RBBP4 RTN3 SDC1 SLC10A6 SLC2A1 SLC7A1 SORD STX17 STXBP1 TAF4B TMEM184C UBE4B

Column: 41598_2023_38681_MOESM1_ESM.pdf-411-LOC145783
Caption: statistically significant increase of Myc in normal compared to tumour tissue (Supplementary file, Fig. **S1**)  Supplementary Information
Genes (25): AHCYL1 APC2 ARL13A BCOR CSDE1 DFFA DNAJA3 G3BP2 GFPT1 INSR KCTD8 LRRC57 NDUFS1 PAQR5 PTGFR QSOX2 RBBP5 RPA4 RPS6KA5 TGFA TRIB3 UGT1A1 UGT8 USP31 YWHAG

Column: 41598_2023_38681_MOESM1_ESM.pdf-411-SSRP1
Caption: statistically significant increase of Myc in normal compared to tumour tissue (Supplementary file, Fig. **S1**)  Supplementary Information
Genes (23): ACER2 C3orf52 CLTC CNNM2 COL4A6 DOCK5 EIF1AX FAM163A FBXO22 FDFT1 JMY LRP1B NAA50 NECTIN3 NRBF2 PARD3 RAB4A RAB9A SOWAHB SRPX SYAP1 UBN1 YARS1

Column: 41598_2023_38681_MOESM1_ESM.pdf-411-CYP39A1
Caption: statistically significant increase of Myc in normal compared to tumour tissue (Supplementary file, Fig. **S1**)  Supplementary Information
Genes (5): CAMP HTR3A IFNLR1 LRP6 TXNDC16

Column: 41598_2023_38681_MOESM1_ESM.pdf-412-ZNF365
Caption: statistically significant increase of Myc in normal compared to tumour tissue (Supplementary file, Fig. **S1**)  Supplementary Information
Genes (26): ACSL3 ADGRG1 ADM BRAF BRI3BP CNTN3 CPNE9 FAM81A FTH1 GPR52 GRIN2B ITGB3 MAB21L3 METAP1 MIDEAS NEURL1B NOMO2 PPP2R2C PTDSS1 RALGAPA2 RNF103 SERP1 SNX25 SURF4 YAP1 ZNF516

Column: 41598_2023_38681_MOESM1_ESM.pdf-412-JAK1
Caption: statistically significant increase of Myc in normal compared to tumour tissue (Supplementary file, Fig. **S1**)  Supplementary Information
Genes (24): ADGRL2 ASCC3 B3GALT1 CSNK2A3 EXOC6B GABARAPL1 GPR157 H2AZ1 HBQ1 HEG1 HOXA6 LEMD1 LZIC MTF1 PCDH17 PRKAR1A PTGR1 RAB30 RBM18 RNF125 SLC35D1 STK39 TMOD1 YEATS2

Column: 41598_2023_38681_MOESM1_ESM.pdf-412-VEZT
Caption: statistically significant increase of Myc in normal compared to tumour tissue (Supplementary file, Fig. **S1**)  Supplementary Information
Genes (25): ADAM17 BMPR1B COPB2 EAF1 FERMT2 GATC GPR15LG IDE INKA2 KIF2A LARP1B LMAN1 P2RY1 PANX2 PIEZO2 RAB27B RAB40B SLITRK6 SPINT1 SSC4D STAMBP STT3B TMSB15A TRNP1 YPEL4

Column: 41598_2023_38681_MOESM1_ESM.pdf-412-LRRC58
Caption: statistically significant increase of Myc in normal compared to tumour tissue (Supplementary file, Fig. **S1**)  Supplementary Information
Genes (26): AGAP1 ANXA6 ATP11B B3GNT8 CDKN2B COL22A1 EEIG1 GBE1 HOXB6 IDI1 KLHL13 NXPH1 PLEKHB2 PPP2R5E PRKCA PSAP RAB6A RCC1 RGP1 RNF24 RTN4 SLC16A5 SLC44A1 TMEM245 UST VCL

Column: 41598_2023_38681_MOESM1_ESM.pdf-412-DPP10
Caption: statistically significant increase of Myc in normal compared to tumour tissue (Supplementary file, Fig. **S1**)  Supplementary Information
Genes (24): APLP1 ATP1B3 CA5B CACNA1G CCDC6 CD82 CPNE3 FAM174B FIP1L1 G6PD GRN HOMER1 KIFBP NFIL3 NOCT NOP14 PVR RDH10 SAMD4B SFN SLMAP SPTBN1 TANC2 TM9SF3

Column: 41598_2023_38681_MOESM1_ESM.pdf-412-RBBP8
Caption: statistically significant increase of Myc in normal compared to tumour tissue (Supplementary file, Fig. **S1**)  Supplementary Information
Genes (25): AQR ARL5B CAMK2N2 CERS6 DDB1 DEFB132 ELAVL2 EYA3 GRIK1 INSC LRRC3 MAN2A1 MBOAT2 PDZD4 POP1 PSTPIP2 PTPN14 RASL11A SLC25A41 SLC38A1 STAG1 TRIP12 UCHL1 ZFHX3 ZNF146

Column: 41598_2023_38681_MOESM1_ESM.pdf-412-MTDH
Caption: statistically significant increase of Myc in normal compared to tumour tissue (Supplementary file, Fig. **S1**)  Supplementary Information
Genes (26): ARHGAP11B EIF4G1 FAM171B FAM199X FCN2 FHIP1A FOSL2 FZD6 GPRC5A H1-2 H2BC21 IL6R ITGA3 LDHA LIMS1 LRRC59 MSN NRP1 P4HA1 PTCHD1 PTPRZ1 SPARCL1 THRAP3 TLCD4 WASHC5 ZNF697

Column: 41598_2023_38681_MOESM1_ESM.pdf-412-VWF
Caption: statistically significant increase of Myc in normal compared to tumour tissue (Supplementary file, Fig. **S1**)  Supplementary Information
Genes (25): ABHD17C ADCY1 ARHGEF17 CA12 CHRNA5 EFTUD2 GRID1 GSR IGF1R KCNG1 MAGI3 NHLRC4 NIPAL1 PARP1 POFUT4 POLR1A RAD21 RNF213 SEMA4B SLBP SMARCA5 TGOLN2 VAV3 XPO6 YY2

Column: 41598_2023_38681_MOESM1_ESM.pdf-412-CNBP
Caption: statistically significant increase of Myc in normal compared to tumour tissue (Supplementary file, Fig. **S1**)  Supplementary Information
Genes (25): ALCAM CACHD1 CDIP1 CORO2A DENND4A JPT1 KDM4E LDAF1 LGALS3 LIMCH1 LRP12 MLLT11 MLXIP MMD PPP4R2 RCAN3 RRAGC RSF1 SIX4 SLC25A24 SLCO3A1 TMEM132B TMEM45B WNT9A YIPF4

Column: 41598_2023_38681_MOESM1_ESM.pdf-412-KDM6A
Caption: statistically significant increase of Myc in normal compared to tumour tissue (Supplementary file, Fig. **S1**)  Supplementary Information
Genes (23): ARHGEF35 BTBD10 C9orf40 CHMP4C CTNNAL1 CUL2 DDIT4 DUSP5 EIF2AK2 GCNT3 GDE1 GRIK5 LMO1 LRRFIP1 MMP16 POLR3A PSMD10 SLC5A3 TEAD1 UBR5 VAMP3 VAMP7 ZC3HAV1L

Column: 41598_2023_38681_MOESM1_ESM.pdf-413-SLC9A2
Caption: statistically significant increase of Myc in normal compared to tumour tissue (Supplementary file, Fig. **S1**)  Supplementary Information
Genes (25): ACTN1 B4GALNT3 BCL9 CFAP47 CGN CTNNA2 DHCR7 DNAJA1 EIF1B GAREM1 HSPD1 IPMK MED28 MGARP MOBP MSANTD3 PPTC7 RNPEP SLC22A23 SLC30A6 SLC39A6 TRIAP1 ULBP2 ZNF281 ZNF609

Column: 41598_2023_38681_MOESM1_ESM.pdf-413-ZNF584
Caption: statistically significant increase of Myc in normal compared to tumour tissue (Supplementary file, Fig. **S1**)  Supplementary Information
Genes (21): ABCB6 AFF1 BMP3 BTC CARNMT1 CCND1 CCT8L2 CTNNA1 EFEMP1 FGFRL1 FMN1 HSF1 ITGAV MSMO1 OLIG1 PLOD1 RFPL2 TMOD3 WAC ZNF366 ZW10

Column: 41598_2023_38681_MOESM1_ESM.pdf-413-RAB10
Caption: statistically significant increase of Myc in normal compared to tumour tissue (Supplementary file, Fig. **S1**)  Supplementary Information
Genes (24): ABI1 ARCN1 BAIAP3 BCAR3 BCL10 CPA6 ESPL1 HSPG2 ITGA2 MEST MGAT5 MPIG6B NIPAL3 NOS1AP NOTCH1 NSF PPM1L PRNP RAP2B RETSAT SLC9D1 SLFN5 SRD5A2 TMF1

Column: 41598_2023_38681_MOESM1_ESM.pdf-413-SCCPDH
Caption: statistically significant increase of Myc in normal compared to tumour tissue (Supplementary file, Fig. **S1**)  Supplementary Information
Genes (24): ADD3 ADI1 ANGPT4 ARIH1 BAG4 CCT7 EPDR1 MORF4L1 NAA15 NKIRAS1 PLCXD2 PPP3R1 PRR11 PRR19 R3HCC1L RALBP1 RHOC SEC23A STK32A SWAP70 SYT16 UBE2L6 UCK2 ZDHHC5

Column: 41598_2023_38681_MOESM1_ESM.pdf-413-REXO2
Caption: statistically significant increase of Myc in normal compared to tumour tissue (Supplementary file, Fig. **S1**)  Supplementary Information
Genes (26): ACOT7 AP3S1 CBX2 CHST15 DCUN1D3 DHX9 ECT2 EPB41 EPHA2 ERRFI1 H1-4 HAPSTR1 ITGA1 ITGA6 MAP3K9 MCFD2 MECOM NPDC1 NPTX2 OSGIN2 PTEN SNRPA1 SPTA1 TBL1XR1 TCF23 TPBG

Column: 41598_2023_38681_MOESM1_ESM.pdf-413-CALM3
Caption: statistically significant increase of Myc in normal compared to tumour tissue (Supplementary file, Fig. **S1**)  Supplementary Information
Genes (26): B4GALNT1 COX15 DDIT4L DENND4C DIAPH1 EPHA5 EXT2 FBXO45 GDF7 GOLGA8G KAT2B KIF1A KPNA1 LYPD6 MAFA MXD1 OR2L2 PEAR1 PRKCE PTPN3 SEC24D SESTD1 SNURF TUFT1 UBE2W ZNF460

Column: 41598_2023_38681_MOESM1_ESM.pdf-413-LRRC42
Caption: statistically significant increase of Myc in normal compared to tumour tissue (Supplementary file, Fig. **S1**)  Supplementary Information
Genes (26): ABCC3 ADAM22 ADAM23 ARHGAP44 CANT1 CD47 CDCP1 CDKN1A CSPG5 CUEDC1 EFNA2 FAM3C HOXD1 HPSE INPP5F KIRREL1 MAST4 PFKP PGM3 POU3F2 PSMD2 RASSF8 RTL5 SERTAD2 TPO VWDE

Column: 41598_2023_38681_MOESM1_ESM.pdf-413-MTSS1L
Caption: statistically significant increase of Myc in normal compared to tumour tissue (Supplementary file, Fig. **S1**)  Supplementary Information
Genes (26): AGRN ATCAY CIMAP1A CNKSR2 CTNNB1 DTX3L HNRNPH3 INHBB ITGB5 KCND3 LRIG1 LRRC3B MAN1A2 MAN2B2 NETO2 PGRMC2 PPM1B PRRG1 PTP4A1 SCYL2 SH2D4A SPRED3 TARDBP TNPO1 VHL ZBTB10

Column: 41598_2023_38681_MOESM1_ESM.pdf-413-NOL9
Caption: statistically significant increase of Myc in normal compared to tumour tissue (Supplementary file, Fig. **S1**)  Supplementary Information
Genes (25): ACER1 ARRDC3 CDIPT DR1 DYM EIF2AK3 FUBP1 H1-6 ITPR1 LEPROTL1 MAP7D2 MCF2L2 NCK1 NLN OR52W1 PLA2G4E SAE1 SMIM14 SPATS1 SPRED2 STARD8 STPG2 TBC1D16 TMED3 TSPAN3

Column: 41598_2023_38681_MOESM1_ESM.pdf-413-KIAA1244
Caption: statistically significant increase of Myc in normal compared to tumour tissue (Supplementary file, Fig. **S1**)  Supplementary Information
Genes (24): ATG4A CBR1 CDK15 CMYA5 CTNND1 FOXF2 GLYR1 MCOLN2 NAV2 PGCKA1 POMGNT2 PPP1R8 PRC1 SCARB2 SERINC3 SHISA4 SLC30A1 SLC38A8 SOD1 SOX13 STC1 TG TYMS USP7

Column: 41598_2023_38681_MOESM1_ESM.pdf-414-EPHA6
Caption: statistically significant increase of Myc in normal compared to tumour tissue (Supplementary file, Fig. **S1**)  Supplementary Information
Genes (24): ABL1 ANOS1 BBX BROX CA10 CCDC186 DIPK1C FAM25G GALNT17 HAND2 IGFBP3 LRRC28 OR1N1 PDE12 PNP PPM1K RAB43 RPS6KA6 SBNO1 SGMS2 SLC41A2 SPNS1 UBE2K WFS1
